Source: Rummagene, which extracts columns of genes from supplementary tables. Genes are given as human symbols even where the study used another organism, and not in the table's order.

Genes (12): ABCC8, AKT2, APPL1, CEL, CISD2, GCK, HNF1A, HNF1B, HNF4A, PAX4, SLC29A3, WFS1
Column: 125_2024_6320_MOESM1_ESM.pdf-0-Gene

Genes (11): DCAF17, DNAJC3, DYRK1B, GATA4, GATA6, INSR, KCNJ11, LMNA, NEUROD1, PAX6, PCBD1
Column: 125_2024_6320_MOESM1_ESM.pdf-0-Gene_1

Genes (11): INS, PDX1, PIK3R1, PLIN1, POLD1, PPARG, PPP1R15B, RFX6, TRMT10A, ZBTB20, ZFP57
Column: 125_2024_6320_MOESM1_ESM.pdf-0-Gene_2

Genes (15): INS, LMNA, NEUROD1, PAX6, PCBD1, PDX1, PIK3R1, PLIN1, POLD1, PPARG, PPP1R15B, RFX6, TRMT10A, ZBTB20, ZFP57
Column: 125_2024_6320_MOESM1_ESM.pdf-2-KCNJ11; 125_2024_6320_MOESM1_ESM.pdf-2-KCNJ11_1; 125_2024_6320_MOESM1_ESM.pdf-2-KCNJ11_2

Genes (5): ABCC8, GCK, PAX4, SLC29A3, WFS1
Column: 125_2024_6320_MOESM1_ESM.pdf-4-Unnamed_0

Genes (6): CISD2, DCAF17, DNAJC3, DYRK1B, GATA4, GATA6
Column: 125_2024_6320_MOESM1_ESM.pdf-128-Unnamed_0

Genes (9): KCNJ11, LMNA, NEUROD1, PAX6, PCBD1, PDX1, PIK3R1, PLIN1, POLD1
Column: 125_2024_6320_MOESM1_ESM.pdf-251-Unnamed_0

Genes (7): INS, PPARG, PPP1R15B, RFX6, TRMT10A, ZBTB20, ZFP57
Column: 125_2024_6320_MOESM1_ESM.pdf-318-Unnamed_0

Paper: PMC11732898
